Paper: PMC11295998
Gene lists read by software from the paper's tables and supplementary files (Rummagene). Names were converted to human gene symbols, whatever the organism studied; row order is not kept.

Column: mmc1.docx-1-Abbreviation_1
Genes (35): AKR1C1, AR, BCL2, CAT, CDK2, CHEK1, CHRM1, CHRM2, CHRM3, CHRM4, CHRM5, CHRNA7, DPP4, DRD2, FAS, GSTP1, HMGCR, HTR2C, KDR, LTA4H, MAPK1, MAPK3, NCOA1, NCOA2, OPRD1, PDE3A, PIK3CA, PRSS1, PTGS1, PTGS2, RXRA, SCN5A, SOAT1, TP53, TUBB4B
